Paper: PMC7242560
Gene lists read by software from the paper's tables and supplementary files (Rummagene). Names were converted to human gene symbols, whatever the organism studied; row order is not kept.

Column: Data_Sheet_1.xlsx-TargetScan7-Target_gene
Caption: targets of human miR-323, which revealed 488 transcripts with conserved sites as shown in **Supplementary Table 1**  Clinical features, including gender, tumor size, capsular invasion, lymph node metastasis, number of cancer foci, and BRAF nutation, were presented in healthy controls and PTC and BTN patients  Click here for additional data file
Genes (484): AAK1, ABI2, ACVR2B, ADAM10, ADCY6, ADGRL3, ADIPOR1, ADIPOR2, ADNP, AFTPH, AGO1, AGO2, AKAP11, ALS2, ANKRD28, ANKRD34B, APP, APPL1, ARF6, ARHGEF11, ARHGEF37, ARID1B, ARL1, ARL5A, ARNT2, ARX, ASB7, ATP11A, ATP13A3, ATP1B1, ATXN3, AUTS2, AZI2, AZIN1, BAZ2A, BCL2, BEND4, BLTP3B, BMP3, BNC2, BPTF, BRI3, BRINP1, BTBD3, BZW1, C17orf75, C1orf52, C6orf89, CABP7, CACNA1C, CACNA1G, CAND1, CAPS, CASQ1, CBFA2T2, CBX5, CCDC68, CCND2, CCNK, CCNYL1, CDC27, CDC42BPB, CDC50A, CDCA2, CDH11, CDH6, CDK14, CDKN1B, CERS5, CGGBP1, CHMP5, CHODL, CHRM2, CHUK, CLPTM1L, CLSTN3, CLVS2, CLYBL, CMTM8, CNBP, CNTNAP5, COMMD8, CPE, CPEB3, CPEB4, CRACD, CREBL2, CRLS1, CSMD1, CSRNP3, CTDSPL2, CTTNBP2NL, CUL2, CUL4A, CYTH3, DAB2IP, DAGLA, DCTN4, DCUN1D3, DCX, DDN, DGKH, DIP2C, DKK2, DNAJC6, DNMT3A, DOCK4, DR1, DSTYK, DUSP22, E2F3, EDA, EDEM1, EDN2, EEA1, EED, EEIG2, EFCAB14, EFNA3, EGR3, EIF1, EIF4E, ELAVL2, ELF1, EMC4, EML5, EMSY, ENAH, ENOX1, ENPP5, ENPP6, ENTREP2, EPHA5, ERBB4, ESCO1, ESRRA, ETV3, FAM135A, FAM168B, FAM199X, FAM204A, FAXC, FBRSL1, FBXO3, FBXO30, FHL5, FLRT3, FMR1, FNIP1, FOCAD, FOXB1, FOXP2, FUBP1, FUT9, FZD5, G3BP2, GABBR2, GABRP, GAD1, GALNT1, GATAD2B, GCA, GCLM, GDF6, GGNBP2, GHR, GLCE, GLIS3, GMCL1, GNAQ, GNE, GOLIM4, GPBP1, GPCPD1, GPR22, GPSM2, GRAMD1B, GREM1, GREM2, GRM7, GRSF1, HACD1, HDIP1, HDX, HIPK3, HK2, HMGCR, HMGCS1, HNRNPK, HP1BP3, HSDL2, HSPA13, HSPA4, HTRA1, IFRD1, IGF1, IGSF3, IKZF2, ING5, INSYN2B, IRF2BPL, JAKMIP2, JPH3, KALRN, KCMF1, KCNB1, KCND3, KCNJ6, KCNMB2, KCNQ3, KCTD12, KCTD3, KDM3A, KIF26B, KITLG, KLF11, KLF3, KLHL3, KMT2E, KPNA4, KRAS, LCA5, LCOR, LDHA, LDLRAD4, LIPG, LMO3, LMO7, LRP12, LRRC4, LRRTM3, LSM14B, MAB21L1, MACC1, MAML3, MAP3K2, MAP3K3, MAP4K4, MAP4K5, MAP7, MAPK1IP1L, MAPKAPK5, MBD5, MEGF9, METAP2, MEX3A, MFSD2A, MIDEAS, MITF, MKLN1, MMP14, MOB1B, MSL3, MTCH2, MTMR2, MXD1, MYSM1, MYT1L, NASP, NCAN, NDST1, NEK6, NFATC2, NFIA, NFIX, NFKBID, NFYB, NIPBL, NLK, NOL4, NPPC, NPR3, NR4A2, NRG2, NRK, NRP2, NSL1, NUDT5, NUP62CL, ONECUT2, ONECUT3, OSBPL8, OTUD5, PACS2, PALM2AKAP2, PAPPA2, PARP8, PAWR, PBX3, PCBP1, PCBP2, PCDH17, PCDH8, PCNP, PDE4B, PDE4D, PHACTR4, PHF12, PHF8, PHLDA1, PHLPP2, PI4K2A, PIK3R3, PIP5K1A, PJA2, PLD5, PLEKHA5, PLPP3, PLPPR5, PNISR, POLI, POU4F2, PPARGC1B, PPFIBP1, PPP1CB, PPP4R2, PPTC7, PRDM4, PRICKLE1, PRKAA2, PRKD3, PRPF40A, PRR12, PSMC6, PSME3, PSPC1, PTGR3, PTPRF, PUM1, PXDC1, RAB2A, RAB3GAP2, RAB5B, RALGPS1, RAP1GAP2, RAP1GDS1, RASAL2, RBM24, RBM27, RBM5, RCAN1, RCN2, REEP5, REL, RELCH, RFX3, RHEB, RIC1, RIPK4, RNF11, RNF149, RNF152, RNF2, RNF214, ROCK1, ROCK2, RORA, RPP14, RPS27L, RPS6KA3, RSBN1, RSBN1L, RUNX1T1, SALL3, SBNO1, SCYL2, SEC23B, SEC63, SEL1L, SEMA7A, SEPTIN7, SERTAD4, SESTD1, SETBP1, SEZ6, SGK1, SGTB, SH2B3, SHTN1, SIKE1, SIN3A, SKI, SLAIN1, SLC16A10, SLC22A23, SLC25A12, SLC30A7, SLC44A1, SLC7A14, SLC7A8, SLITRK3, SMAD2, SMAD3, SMAD5, SMC3, SMCHD1, SMURF1, SNX27, SOCS5, SORCS1, SP8, SP9, SPRY3, SPTBN1, SPTSSA, SRGAP1, ST7L, STAG2, STOX2, STRN, STRN3, SUCO, SUMO1, TBC1D19, TBC1D4, TBL1XR1, TBX20, TEAD3, TET2, TGFA, TGFB2, THSD7A, TIMP3, TM2D3, TM9SF3, TMEFF2, TMEM106B, TMEM164, TMEM242, TMEM33, TMEM65, TMX1, TNFSF11, TNKS2, TP73, TRAPPC10, TRERF1, TRPS1, TSC22D2, TSPAN3, UBA2, UBAP2, UBE2B, UBE2F, UBE2K, UBE2Q1, UBE2W, UBQLN2, ULK2, UNC80, USP15, USP6NL, VAPA, VAPB, VIL1, VSNL1, VSTM4, VWDE, WEE1, WIPF3, WT1, XYLT1, YAF2, ZBTB10, ZBTB16, ZBTB20, ZC3H12B, ZC3H7B, ZCCHC14, ZFAND5, ZFHX3, ZFP69B, ZFP91, ZFPM2, ZMYM2, ZNF148, ZNF207, ZNF24, ZNF280C, ZNF365, ZNF395, ZNF469, ZNF706, ZZZ3
